Source: Rummagene, which extracts columns of genes from supplementary tables. Genes are given as human symbols even where the study used another organism, and not in the table's order.

Genes (27): ABL1 ALK BRCA1 BRCA2 CDK12 DDR2 DNMT3A EGFR ERBB2 ESR1 EZH2 FAT1 FOXA1 GATA3 HECW1 INPP4B KDR KMT2C MED12 NF1 NOTCH4 NTRK1 NTRK3 PIK3CA PTPRD RET TP53
Column: mmc7.docx-2-Unnamed_1
Caption: time were investigated. Among the 68 patients, 41 received 2nd or 3rd ctDNA evaluation (**Table S6**)  Table S6Record for patients with tumor progression.Note: # Rapid resistance indicated progression with progression-free survival (PFS) <3 months, and † late resistance indicated tumor progression after 3 months (PFS > 3 months).A. Note *timeliness = kappa (%) + the percentage of patients withcirculating tumor DNA (ctDNA) increases but image showed no progression (ctDNA earlier than image) (%) = 100% B. Note: ctDNA gene mutations were specified for four patients (#1–#4) with increased mutation frequency while images did not exhibit progression

Genes (5): BRCA1 CDK12 ERBB2 PIK3CA TP53
Column: mmc5.docx-0-Unnamed_0
Caption: patients were ctDNA mutation-positive at baseline (Fig. 1). As shown in Fig. 1 and **Table S4**  Table S4Baseline frequent circulating tumor DNA (ctDNA) gene mutations among HR/HER2 subtypes.Note: *p-values were calculated by using Mentel-Haenszel Chi-square (n > 5) or Fisher's exact tests (n < 5) for categorical variables comparingacrossthe three subtypes

Genes (67): ADGRA2 AKT1 AKT2 ALK ATM BCL2 BMPR1B BRAF BRCA1 BRCA2 BRD4 CDK13 CHEK2 CRTAM CTNNA2 EGFR EMSY EZH2 FCGR3A FGFR1 FGFR2 FLT1 FLT3 FLT4 FOXA1 FOXL2 IDH1 IDH2 JAK2 KDR KIT KMT2C KRAS LRP4 MAP3K1 MED12 MET NAV3 NF1 NF2 NOTCH1 NOTCH2 NOTCH3 NTRK1 NTRK3 OR11G2 OR4A15 PALB2 PDGFRA PDGFRB PDIA5 PIK3CA PIK3R2 PMS2 PRKAA1 PYHIN1 RAF1 RB1 RET SH3BGR SMO SRC STK11 TERT TMEM247 TP53 XPO1
Column: mmc6.docx-0-Mutation_genes
Caption: S4. Among these 9 BRCA1 mutations, five were germline mutations and four were somatic (**Table S5**)  Table S5Baseline circulating tumor DNA (ctDNA) gene mutations in all patients. Gene mutations identified in triple negative breast cancer (TNBC) (A), HR+ (B), HR-/HER2+ (C) and HR+/HER2+ (D) patients were listed. Frequent mutations were highlighted with colors

Genes (78): ABL1 AKT1 AKT2 ATM ATP12A ATR BAP1 BRCA1 BRCA2 BRD3 BTK C1S CBL CCND1 CDH1 CDH23 CDK12 CDK8 CDKN1A CDKN2B CECR2 CHEK2 CYP2A13 DDR2 EGFR EMSY EPHA5 ERBB2 ESR1 FAT1 FGFR1 FGFR2 FLT3 FOXA1 GAB2 GATA3 GINS4 GNAS HCLS1 HRAS IGF1R IL6ST INPP4B JAK1 JAK2 JAK3 KDR KMT2C KRAS MDM2 MED12 MYB NF1 NOTCH1 NOTCH2 NOTCH4 P4HB PIK3CA PIK3CB PIK3R1 PIK3R2 POM121L12 PRKN PTCH2 RAF1 RB1 RET RICTOR ROCK1 ROS1 RUNX1 SETD2 SH3BGR SPINT1 TAF6 TP53 XRCC1 ZNF711
Column: mmc6.docx-1-Mutation_genes

Genes (59): ABL1 ADGRA2 AKT3 ATR AURKA AXL BCL2L11 BRAF BRCA1 CDK12 CDK8 CTNNB1 DDR1 DDR2 DNAH9 EGFR ERBB2 ERBB3 ESR1 FGFR1 FLT4 FMN2 FOXA1 INPP4B ITPR1 JAK1 KDR KIF13A KIT MAP2K1 MAP2K2 MAPK3 MTOR NF1 NOTCH1 NOTCH4 OR4C6 OR6F1 PDGFRA PIK3CA PIK3R2 POM121L12 PRDM1 PTCH1 PTEN PTPN11 RET RHOA SETD2 SMARCA4 SMO SPEN SPOP STAT3 TERT TP53 TRIM51 TSC2 ULK3
Column: mmc6.docx-2-Mutation_genes

Paper: PMC6020712
